Source: Rummagene, which extracts columns of genes from supplementary tables. Genes are given as human symbols even where the study used another organism, and not in the table's order.

Genes (97): ADGRV1 AKAP9 ALK ALMS1 ALPK2 ANK2 APC APOB ATM ATR AXIN2 BARD1 BLM BRCA1 BRCA2 BRIP1 CACNA1A CDH1 CDH23 CFTR CHEK2 COL12A1 DICER1 DMD DSP DST DYNC1H1 EGFR EYS FANCA FANCM FAT4 FBN1 FLNC HMCN1 KIF1B KMT2D LRP2 LRRK2 LZTR1 MET MLH1 MLH3 MSH2 MSH3 MSH6 MUTYH MYBPC3 MYH11 MYH7 NBN NEB NF1 OBSCN PALB2 PCDHA1 PCDHA2 PCDHGA1 PCDHGA2 PCDHGA3 PCDHGA4 PCDHGA5 PCDHGB1 PCDHGB2 PCLO PDGFRA PKD1 PKHD1 PLEC PMS2 POLD1 POLE POLQ PRKDC PTCH1 RAD50 RB1 RECQL4 RELN RET RTEL1 RYR1 RYR2 SCN5A SCN9A SMARCA4 SYNE1 SYNE2 SZT2 TNXB TSC1 TSC2 TTN USH2A VPS13B WRN ZNF469
Column: 13073_2026_1740_MOESM1_ESM.xlsx-Table_S1-Symbol

Paper: PMC13737733
